Paper: PMC5222828
Gene lists read by software from the paper's tables and supplementary files (Rummagene). Names were converted to human gene symbols, whatever the organism studied; row order is not kept.

Column: fgene-07-00227.nxml--Unnamed_1
Caption: Table **4**  Branch site-specific likelihood ratio test results in the primate and HGC foreground clade-specific tests for each EDC gene with site-specific positive selection (Posterior Prob ≥ 0.95) using the M1a–M2a comparisonS100A11KPRPSPRR4SPRR1AS100A7L2S100A3FLGFLG2S100A8
Genes (16): FLG2 S100A5 S100A6 TCHHL1 SPRR4 S100A9 SPRR1A IVL S100A1 SPRR3 FLG KPRP S100A4 LELP1 S100A2 RPTN

Column: fgene-07-00227.nxml--Gene
Genes (8): KPRP SPRR4 FLG2 S100A8 S100A3 SPRR1A S100A11 FLG

Column: Data_Sheet_4.XLSX-Sheet1-Table_S4_B-LRT_results_for_each_EDC_gene_in_M1a-M2a_Comparison_across_the_HGC_clade; Data_Sheet_2.XLSX-Sheet1-Table_S2_B-LRT_results_for_each_EDC_gene_in_M7-M8_Comparison_across_14_mammals; Data_Sheet_1.XLSX-Sheet1-Table_S1_B-LRT_results_for_each_EDC_gene_in_M1a-M2a_Comparison_across_14_mammals; Data_Sheet_3.XLSX-Sheet1-Table_S3_B-LRT_results_for_each_EDC_gene_in_M1a-M2a_Comparison_across_the_primate_clade
Caption: (each tested as a foreground) vs. background (respective remaining clade) (Supplementary Tables S3 and **S4**)  Click here for additional data file
Genes (22): S100A16 S100A11 KPRP S100A3 FLG S100A9 S100A5 SPRR4 SPRR3 S100A4 LELP1 SPRR1A S100A2 TCHHL1 RPTN TCHH S100A6 IVL FLG2 S100A8 S100A10 S100A1
